Paper: PMC8102391 (part 2 of 2)
Source: Rummagene, which extracts columns of genes from supplementary tables. Genes are given as human symbols even where the study used another organism, and not in the table's order.

Column: NIHMS1686442-supplement-Supplementary_Tables.xlsx-IPA_UR_LAMvsPVM-Unnamed_2
Caption: if they had no history of cardiovascular or liver disease, diabetes, or immunological disorder. (**Supplementary Table 1**)
Genes (1704): A2M, ABCA1, ABCA7, ABCB4, ABCG1, ABL1, ACAT1, ACE2, ACKR1, ACKR3, ACO1, ACOX1, ACSL4, ACTL6A, ACTN4, ACVR1C, ACVRL1, ADA, ADAM9, ADAMTS12, ADCYAP1, ADCYAP1R1, ADGRF5, ADIPOQ, ADM, ADM2, ADORA2A, ADORA2B, ADORA3, ADRA1A, ADRA1B, ADRA1D, ADRB2, ADRB3, AEBP1, AFP, AGER, AGO3, AGO4, AGPAT1, AGR2, AGRP, AGT, AGTR1, AHI1, AHR, AIM2, AIMP1, AK1, AKAP13, AKT1, AKT2, AKT3, ALDH1A2, ALDH2, ALKBH1, ALKBH5, ALOX15, ALOX5, AMER1, ANG, ANGPT1, ANGPT2, ANKRD17, ANPEP, ANXA1, ANXA2, ANXA7, AP2A1, AP2A2, AP3B1, APC, APCS, APEX1, APOA1, APOB, APOE, APOH, APOL1, APP, AR, AREG, ARG1, ARHGAP21, ARHGAP31, ARHGEF11, ARHGEF25, ARID1B, ARNT, ARNT2, ARRB1, ARRB2, ASCL2, ASXL1, ASXL2, ATF1, ATF2, ATF3, ATF4, ATF5, ATF6, ATG16L1, ATG7, ATIC, ATM, ATN1, ATP5IF1, ATP6V0A2, ATP8A2, ATXN2, AURKB, AXIN1, B2M, B3GNT2, B4GALNT1, BACH1, BACH2, BAG1, BAG2, BAK1, BARX2, BAX, BCAP31, BCAR1, BCL10, BCL11B, BCL2, BCL2L1, BCL2L11, BCL3, BCL6, BCO1, BCO2, BCOR, BCS1L, BDNF, BECN1, BGN, BHLHE40, BID, BIRC3, BIRC5, BLM, BLNK, BMAL1, BMI1, BMP15, BMP2, BMP6, BMP7, BMPR2, BMX, BNIP3L, BRAF, BRCA1, BRCA2, BRD2, BRD4, BRD7, BSCL2, BSG, BTC, BTG2, BTK, BTNL2, BTRC, BUD23, C1QA, C1QL1, C1QTNF6, C3, C3AR1, C5, C5AR1, C7, C9, CAB39L, CACNA1A, CACNA1C, CALCA, CALCR, CAMK2N2, CAMK4, CAMP, CANX, CARD8, CARD9, CARM1, CASP1, CASP3, CASP4, CASP7, CASP8, CASP8AP2, CASR, CAT, CAV1, CBFB, CBL, CBX5, CBX7, CCAR1, CCAR2, CCL11, CCL2, CCL3, CCL5, CCN1, CCN2, CCN3, CCN5, CCND1, CCR1, CCR2, CCR4, CCR5, CD14, CD151, CD160, CD163, CD2, CD200, CD209, CD24, CD244, CD247, CD28, CD300LF, CD36, CD38, CD3E, CD4, CD40, CD40LG, CD44, CD5, CD70, CD80, CD86, CD99, CDC42, CDH11, CDK19, CDK5, CDK5R1, CDK5R2, CDK6, CDK9, CDKN1A, CDKN1B, CDKN2A, CEBPA, CEBPB, CEBPD, CEBPE, CELA1, CERK, CETP, CFLAR, CFTR, CGA, CGAS, CGGBP1, CHADL, CHD1, CHEK2, CHI3L1, CHIA, CHRM1, CHRM3, CHRM4, CHRNA1, CHRNA3, CHUK, CIITA, CIP2A, CISH, CITED2, CLDN7, CLEC11A, CLEC2D, CLEC4E, CLEC7A, CLOCK, CLPP, CLU, CNOT7, CNR2, CNTF, CNTFR, COL18A1, COL1A1, COL1A2, COL3A1, COMMD1, COPS5, CORT, CRABP2, CREB1, CREBBP, CREBZF, CREM, CRH, CRP, CRTAP, CRY1, CRY2, CSF1, CSF1R, CSF2, CSF2RA, CSF2RB, CSF3, CSF3R, CSK, CSNK1E, CSNK2A1, CST5, CSTB, CTBP1, CTCF, CTF1, CTNNAL1, CTNNB1, CTSB, CTSE, CTSG, CTSS, CTSZ, CUEDC2, CUL4B, CX3CL1, CX3CR1, CXCL12, CXCL16, CXCL8, CXCL9, CXCR2, CXCR4, CXXC4, CYB5R4, CYBA, CYLD, CYP27B1, CYP2E1, CYP2J2, CYP4A11, CYP4V2, CYP7A1, CYSLTR2, DAB2IP, DACH1, DAP3, DAPK1, DCAF1, DCN, DCX, DDB2, DDIT3, DDX17, DDX5, DEF6, DEK, DGAT1, DGKH, DIABLO, DICER1, DKK1, DLL4, DMD, DMP1, DMTF1, DNAJB4, DNAJB6, DNMT3A, DNMT3B, DOCK8, DOT1L, DPP4, DRAP1, DRD1, DRD2, DTX1, DUSP1, DUSP5, DYNLL1, DYSF, E2F1, E2F4, EBF1, EBI3, ECSIT, EDN1, EDNRB, EEF1A2, EGF, EGFR, EGLN1, EGLN3, EGR1, EGR2, EGR3, EGR4, EHF, EHHADH, EHMT1, EIF2AK2, EIF2AK3, EIF2AK4, EIF3M, EIF4E, EIF4EBP1, EIF4EBP2, EIF4G2, EIF5A, ELANE, ELAVL1, ELF3, ELF4, ELK1, ELK3, ELK4, ELL, ELL2, ELN, ELOA, ENG, ENPP7, ENTPD1, EP300, EPAS1, EPCAM, EPHB1, EPO, ERBB2, ERBB3, ERBB4, ERC1, EREG, ERG, ERN1, ERRFI1, ESR1, ESR2, ESRRA, ESRRB, ESRRG, ETS1, ETS2, ETV1, ETV4, ETV5, EZH2, EZR, F10, F2, F2R, F2RL1, F2RL3, F3, F7, FAAH, FABP4, FABP5, FADD, FAM3B, FANCA, FANCC, FAS, FASLG, FASN, FBN1, FBXO25, FBXO32, FBXO42, FBXW7, FCER2, FCGR1A, FCGR2A, FEM1A, FES, FFAR1, FFAR3, FGF1, FGF10, FGF19, FGF2, FGF21, FGF7, FGFR1, FGFR3, FH, FICD, FKBP1A, FLCN, FLI1, FLT1, FLT3, FLT3LG, FMR1, FN1, FOLR1, FOS, FOSB, FOSL1, FOXA2, FOXC1, FOXC2, FOXL2, FOXM1, FOXO1, FOXO3, FOXO4, FOXP1, FOXP3, FPR2, FST, FTH1, FTMT, FUBP1, FYN, G6PC3, G6PD, GAB2, GADD45A, GALP, GAPDH, GAS2L3, GAST, GATA1, GATA3, GBX2, GCH1, GCK, GCLC, GCLM, GCNT1, GDF15, GDF2, GDF9, GFAP, GFI1, GFI1B, GFRA2, GH1, GHR, GHSR, GIP, GIPC1, GJA1, GJA8, GLI1, GLI2, GLIS2, GNA12, GNA14, GNA15, GNAI2, GNAI3, GNAQ, GNB1, GNB2, GNL3L, GNRH1, GNRH2, GPER1, GPI, GPNMB, GPS2, GPX1, GRB10, GSK3A, GSK3B, GSR, GTF2B, GTF2I, GUSB, GZMA, H1-2, H1-6, H2AX, HAP1, HAS2, HAVCR2, HBEGF, HCAR1, HDAC1, HDAC10, HDAC2, HDAC3, HDAC4, HDAC5, HDAC6, HDAC7, HEXIM1, HGF, HHEX, HIF1A, HIF1AN, HIPK2, HLX, HMGA1, HMGA2, HMGB1, HMGB2, HMGN1, HMOX1, HNF1B, HNF4A, HNRNPA2B1, HNRNPD, HNRNPK, HNRNPR, HNRNPU, HOXA10, HOXA3, HOXA5, HOXA7, HOXA9, HOXD10, HPSE, HRAS, HRG, HRH3, HSD11B1, HSD17B4, HSF1, HSF2, HSP90AA1, HSP90B1, HSPA8, HSPA9, HSPB1, HSPB3, HSPB6, HSPBP1, HSPD1, HSPG2, HTR7, HTT, ICAM1, ICMT, ID2, ID3, ID4, IDH1, IDH2, IER3, IFI16, IFI30, IFIH1, IFNA2, IFNA4, IFNAR1, IFNB1, IFNE, IFNG, IFNK, IFNL1, IFNLR1, IFRD1, IGF1, IGF1R, IGF2, IGF2BP3, IGFALS, IGFBP3, IGL, IKBKB, IKBKE, IKBKG, IKZF1, IKZF2, IKZF3, IL10, IL10RA, IL10RB, IL11, IL11RA, IL12A, IL12B, IL13, IL15, IL15RA, IL17A, IL17B, IL17C, IL17F, IL17RA, IL18, IL18R1, IL19, IL1A, IL1B, IL1R1, IL1R2, IL1RN, IL2, IL20RA, IL21, IL22, IL22RA1, IL24, IL26, IL27, IL27RA, IL2RB, IL3, IL32, IL33, IL36A, IL36B, IL36G, IL36R, IL36RN, IL37, IL4, IL4I1, IL4R, IL5, IL6, IL6R, IL6ST, IL7, IL9R, ILK, INAVA, ING1, ING2, INHA, INHBA, INHBC, INPP5D, INS, INSIG1, INSR, INTS11, IPMK, IRAK1, IRAK1BP1, IRAK2, IRAK3, IRAK4, IREB2, IRF1, IRF2, IRF3, IRF4, IRF5, IRF6, IRF7, IRF8, IRS1, ISG15, ITGA1, ITGA3, ITGA4, ITGA5, ITGAL, ITGAM, ITGAV, ITGAX, ITGB1, ITGB2, ITGB3, ITGB4, ITIH1, ITK, JAG1, JAG2, JAK1, JAK2, JMY, JUN, JUNB, JUND, KAT2B, KCNA3, KCNE3, KCNIP3, KCNN4, KDM3A, KDM4A, KDM4D, KDM5A, KDM8, KDR, KEAP1, KHDRBS2, KHSRP, KISS1, KIT, KITLG, KLF11, KLF15, KLF17, KLF2, KLF3, KLF4, KLF5, KLF6, KLK5, KMT5B, KRAS, KRIT1, KRT17, L2HGDH, LAMA5, LAMP2, LARP1, LASP1, LBP, LCK, LCN2, LCOR, LCP2, LDB1, LDHB, LDLR, LEF1, LEP, LEPR, LETMD1, LGALS1, LGALS3, LGALS8, LGALS9, LGR4, LIF, LILRB1, LIMS1, LIPE, LIPG, LITAF, LLGL2, LMNA, LMNB1, LMO2, LONP1, LPCAT3, LPIN1, LPL, LRBA, LRP1, LRP1B, LRP2, LRP6, LRPAP1, LRPPRC, LRRC8C, LSS, LTB4R, LTBR, LUM, LY6E, LY6K, LY96, LYL1, LYN, LYZ, MACROH2A1, MAFB, MAFF, MAFG, MAFK, MALT1, MAML1, MAP2K1, MAP2K3, MAP2K4, MAP2K5, MAP2K6, MAP2K7, MAP3K1, MAP3K14, MAP3K3, MAP3K5, MAP3K7, MAP3K8, MAP4K4, MAPK1, MAPK10, MAPK11, MAPK12, MAPK13, MAPK14, MAPK3, MAPK7, MAPK8, MAPK9, MAPKAPK2, MAPT, MARCHF3, MARCO, MASTL, MAT1A, MAVS, MAX, MBD2, MBTD1, MC1R, MC4R, MCAM, MDK, MDM2, MDM4, MECOM, MECP2, MED1, MED12, MED30, MEDAG, MEF2C, MEF2D, MEFV, MELK, MEMO1, MEOX2, MEP1A, MERTK, MET, METTL3, MEX3A, MFN2, MICU1, MIF, MITF, MKNK1, MLXIPL, MMP1, MMP12, MMP2, MMP3, MMP8, MMP9, MPZ, MRTFA, MRTFB, MS4A1, MSC, MSR1, MST1, MSTN, MTA3, MTDH, MTOR, MTPN, MTTP, MUC1, MVP, MXD1, MXI1, MYB, MYC, MYCBP2, MYCL, MYCN, MYD88, MYOC, MYOCD, MYOD1, MYRF, N4BP1, NAB1, NAB2, NAMPT, NANOG, NBEAL2, NCF1, NCK1, NCOA1, NCOA2, NCOA3, NCOR1, NCOR2, NCR2, NCSTN, NDRG1, NEDD4, NEDD8, NEDD9, NEFL, NEK2, NELFA, NELFB, NELFE, NET1, NEUROG1, NF1, NF2, NFAT5, NFATC1, NFATC2, NFATC3, NFE2L1, NFE2L2, NFIX, NFKB1, NFKB2, NFKBIA, NFKBIB, NFKBIE, NFKBIZ, NFYA, NFYB, NGF, NGFR, NKX2-3, NKX3-1, NLN, NLRC4, NLRC5, NLRP12, NLRP3, NLRX1, NMB, NOC2L, NOD2, NODAL, NOS1, NOS2, NOS3, NOSTRIN, NOTCH1, NOTCH2, NOTCH3, NOX1, NOX4, NPC1, NPC2, NPLOC4, NPM1, NPPA, NPSR1, NPY, NQO1, NQO2, NR0B2, NR1D1, NR1H2, NR1H3, NR1H4, NR1I2, NR1I3, NR3C1, NR3C2, NR4A1, NR4A2, NR4A3, NRAS, NRF1, NRG1, NRG2, NRIP1, NRP1, NRTN, NSD2, NSUN3, NSUN6, NT5E, NTF4, NTRK1, NTRK2, NUAK1, NUCLEOLIN, NUMB, NUMBL, NUPR1, NXF1, ODC1, OGA, OGG1, OGT, OLR1, ONECUT1, OPA1, OPRK1, ORMDL3, OSBPL8, OSCAR, OSM, OSMR, OSTM1, P2RX4, P2RX7, P2RY2, P4HB, PAF1, PAK1, PAK2, PARK7, PARP1, PARP14, PARP2, PARPBP, PAX3, PAX5, PAX7, PBK, PCSK9, PCYT2, PDCD10, PDE4D, PDE8A, PDGFB, PDGFRA, PDIA3, PDK1, PDK4, PDLIM2, PDPK1, PDX1, PDYN, PEA15, PELP1, PER1, PF4, PGF, PGR, PHB1, PHLPP1, PIAS1, PIAS2, PIAS4, PIERCE1, PIK3C3, PIK3CA, PIK3CG, PIK3R1, PIM1, PIMREG, PIN1, PITX2, PKIA, PKM, PKNOX2, PLA2G10, PLA2G1B, PLA2G2D, PLA2G4A, PLA2G6, PLA2R1, PLAGL1, PLAT, PLAU, PLAUR, PLCE1, PLCG1, PLG, PLIN5, PLK1, PLK3, PLN, PLP1, PLPP3, PML, PMP22, PNN, PODXL, POLG, POLR2A, POMC, PON1, POR, POSTN, POU2AF1, POU2F1, POU2F2, POU4F1, POU5F1, PPARA, PPARD, PPARG, PPARGC1A, PPARGC1B, PPIF, PPM1A, PPP1CA, PPP1R13B, PPP1R1B, PPP2CA, PPP2R5C, PPP3CA, PPP5C, PPRC1, PRCP, PRDM1, PRF1, PRKAA1, PRKAA2, PRKAG3, PRKAR1A, PRKAR2B, PRKCA, PRKCB, PRKCD, PRKCE, PRKCI, PRKCQ, PRKCZ, PRKD1, PRKDC, PRKG1, PRKN, PRKRA, PRL, PRMT1, PRNP, PROC, PROCR, PROK1, PROK2, PRSS8, PRTN3, PSEN1, PSEN2, PSMB10, PSMB11, PSMB5, PSMB8, PSMB9, PSMD10, PSMD4, PTAFR, PTBP1, PTBP3, PTEN, PTGER1, PTGER2, PTGER4, PTGES, PTGES3, PTGS1, PTGS2, PTH, PTK2, PTMA, PTP4A1, PTPA, PTPN11, PTPN22, PTPN3, PTPN6, PTPRE, PTPRJ, PTTG1, PTX3, PURA, PYCARD, PYHIN1, QKI, QRFP, RAB11FIP3, RAB1B, RAB7A, RAB7B, RAC1, RAC2, RACGAP1, RACK1, RAD21, RAD9A, RAF1, RAMP3, RANBP9, RAPGEF3, RAPGEF4, RARA, RARB, RASSF1, RASSF5, RASSF6, RB1, RBM5, RBPJ, RC3H1, RCE1, REL, RELA, RELB, RET, RETN, RETNLB, RETSAT, RFFL, RFX4, RFX5, RFXANK, RFXAP, RGL2, RGS2, RHEB, RHO, RHOA, RHOB, RHOC, RHOJ, RICTOR, RIGI, RILP, RING1, RIPK1, RIPK2, RLIM, RNASE1, RNASE2, RNASEH1, RNASEH2A, RND3, RNF11, RNF144B, RNF20, RNF31, RNF40, RNH1, ROCK2, ROR1, RORA, RORC, RPL22, RPRD1A, RPS15, RPS3, RPS6KA4, RPS6KA5, RPS6KB1, RPSA, RPTOR, RRM2, RRM2B, RRP1B, RTKN, RTN4, RUBCN, RUNX1, RUNX2, RUNX3, RXRA, RXRB, RXRG, S100A4, S100A6, S100A8, S100A9, S100B, S100P, S1PR1, S1PR3, SAA1, SAFB, SAFB2, SALL2, SAMHD1, SAMSN1, SART1, SASH1, SAT1, SATB1, SATB2, SAV1, SBDS, SCAP, SCARB1, SCD, SCGB1A1, SCIN, SCN1B, SCP2, SCUBE3, SDC1, SDC4, SDCBP, SEC23B, SEL1L, SELENOS, SELP, SELPLG, SEMA7A, SENP1, SERPINA1, SERPINE1, SERPINE2, SERPINF1, SET, SETD2, SFN, SFRP1, SFRP5, SFTPA1, SFTPD, SGPL1, SGPP2, SH3GLB1, SH3KBP1, SHC1, SHH, SIGIRR, SIM1, SIN3A, SIN3B, SIPA1, SIRT1, SIRT3, SIRT6, SIRT7, SKI, SKIL, SLC13A1, SLC16A3, SLC25A4, SLC29A1, SLC2A1, SLU7, SMAD2, SMAD3, SMAD4, SMAD7, SMARCA4, SMARCB1, SMARCD3, SMC3, SMPD1, SMURF2, SMYD1, SNAI1, SNAI2, SNCA, SND1, SNW1, SOAT1, SOCS1, SOCS2, SOCS3, SOCS6, SOD1, SOST, SOX11, SOX2, SOX4, SP1, SP110, SP2, SP3, SPARC, SPDEF, SPHK1, SPHK2, SPI1, SPIB, SPIC, SPP1, SPTAN1, SQSTM1, SRA1, SRC, SREBF1, SREBF2, SRF, SRSF1, SRSF3, SSRP1, SSTR2, ST6GAL1, ST8SIA1, STAR, STAT1, STAT2, STAT3, STAT4, STAT5A, STAT5B, STAT6, STIM1, STING1, STK11, STK17A, STK4, STK40, STOX1, STRAP, STS, SUB1, SUPT16H, SYK, SYVN1, TAB1, TAC1, TAF4, TAF6, TAL1, TANK, TAOK2, TAP1, TARDBP, TBK1, TBP, TBX5, TBXT, TCF12, TCF3, TCF4, TCF7, TCF7L2, TCIRG1, TCL1A, TEAD4, TENM1, TERF2, TERT, TET2, TEX11, TFAM, TFAP2A, TFAP2C, TFAP4, TFE3, TFEB, TFEC, TFPI2, TFRC, TGFA, TGFB1, TGFB1I1, TGFB2, TGFB3, TGFBR1, TGFBR2, TGM2, THBD, THBS1, THBS4, THOC1, THRA, THRB, TIAM1, TICAM1, TIFA, TIMP1, TIMP3, TIRAP, TLE1, TLE3, TLN1, TLN2, TLR2, TLR3, TLR4, TLR5, TLR7, TLR9, TMBIM1, TMSB4X, TNC, TNF, TNFAIP3, TNFAIP6, TNFRSF11B, TNFRSF13B, TNFRSF13C, TNFRSF1A, TNFRSF1B, TNFRSF21, TNFRSF4, TNFRSF8, TNFRSF9, TNFSF10, TNFSF11, TNFSF12, TNFSF13B, TNFSF14, TNFSF15, TNIP1, TNKS, TOLLIP, TOP2A, TOPORS, TP53, TP53BP2, TP53INP1, TP63, TP73, TPM1, TPR, TRA, TRADD, TRAF2, TRAF3, TRAF6, TRAF7, TRAP1, TRB, TREM1, TREM2, TRG, TRH, TRIB3, TRIM24, TRIM28, TRPC1, TRPM2, TRPM8, TRPV4, TSC1, TSC2, TSC22D1, TSC22D3, TSG101, TSHZ3, TSLP, TSPO, TTC5, TWIST1, TWIST2, TWNK, TXN, TXN2, TXNDC5, TXNIP, TXNRD1, TYK2, TYRO3, TYROBP, UBA6, UBE3A, UCHL1, UCHL3, UCN, UCN2, UCP1, UCP2, UFD1, UIMC1, ULBP1, UPF1, UPF2, USF1, USF2, USP2, USP22, USP42, USP7, UTS2R, UXT, VASP, VAV1, VAV2, VAV3, VCAM1, VCAN, VCP, VDR, VEGFA, VEGFB, VHL, VIP, VIPR1, VPS35, VTN, WAC, WBP2, WDTC1, WNT1, WNT3A, WNT5A, WRN, WT1, WWTR1, XBP1, XDH, XRCC6, XRN2, YAP1, YBX1, YWHAG, YWHAZ, YY1, ZAP70, ZBED1, ZBTB16, ZBTB33, ZBTB7A, ZBTB7B, ZC3H10, ZC3H12A, ZC3H12C, ZC3H14, ZDHHC2, ZEB1, ZFAT, ZFHX3, ZFP36, ZFPM1, ZFYVE16, ZMPSTE24, ZMYND10, ZNF106, ZNF148, ZNF202, ZNF346, ZNF366, ZNF451, ZUP1, ZXDC, ZYX

Column: NIHMS1686442-supplement-Supplementary_Tables.xlsx-CellPhoneDB_Receptor-Ligand-Unnamed_4
Caption: if they had no history of cardiovascular or liver disease, diabetes, or immunological disorder. (**Supplementary Table 1**)
Genes (154): AGT, AIMP1, ANGPT1, ANGPT2, ANGPT4, ANXA1, APP, AREG, BAG6, BMP7, BMP8B, BMPR2, C3, C5, CADM3, CCL13, CCL14, CCL17, CCL18, CCL19, CCL2, CCL20, CCL22, CCL28, CCL3, CCL3L1, CCL4, CCL4L2, CCL5, CCL8, CD177, CD1D, CD200, CD28, CD40LG, CD48, CD58, CD70, CD72, CD99, CKLF, CLCF1, COPA, CSF1, CSF2, CSF3, CTLA4, CXCL1, CXCL12, CXCL2, CXCL3, CXCL5, CXCL8, DLL1, DLL4, EFNA1, EFNA5, EFNB1, ENTPD1, EREG, FAM3B, FAM3C, FASLG, FGF10, FGF2, FGF7, FGF9, FLT3LG, GAL, GAS6, GDF11, GHRL, GPI, GRN, HEBP1, HGF, HLA-E, HLA-F, ICAM3, ICOSLG, IFNG, IGF1, IL10, IL15, IL18, IL1A, IL1B, IL1RN, IL33, IL6, JAG1, JAG2, KITLG, KL, LCK, LGALS9, LIF, LTB, MDK, MICA, MICB, MIF, NAMPT, NCR3LG1, NECTIN3, NTF3, OGN, OSM, PDGFA, PDGFB, PDGFC, PDGFD, PGF, PROS1, PTHLH, PTN, PTPRC, RARRES2, RPS19, RSPO3, SELL, SEMA3A, SEMA3C, SEMA3F, SEMA4A, SEMA7A, SIRPG, SPN, SPP1, TGFA, TGFB1, TGFB2, TIGIT, TNF, TNFRSF11B, TNFSF10, TNFSF12, TNFSF13, TNFSF13B, TNFSF14, TNFSF4, TNFSF8, TNFSF9, ULBP2, VEGFA, VEGFB, VEGFC, VEGFD, WNT2, WNT2B, WNT4, WNT5A, XCL1, XCL2

Column: NIHMS1686442-supplement-Supplementary_Tables.xlsx-CellPhoneDB_Receptor-Ligand-Unnamed_5
Caption: if they had no history of cardiovascular or liver disease, diabetes, or immunological disorder. (**Supplementary Table 1**)
Genes (169): ACKR1, ACKR2, ACKR3, ACKR4, ADGRG5, ADORA2B, ADRB2, AGTR1, ANTXR1, AXL, BMPR1A, C3AR1, C5AR1, C5AR2, CCR1, CCR10, CCR2, CCR4, CCR5, CCR6, CCR7, CCR8, CCRL2, CD2, CD200R1, CD209, CD22, CD244, CD27, CD40, CD44, CD46, CD47, CD74, CD80, CD86, CLEC2D, CMKLR1, CMKLR2, CNR2, COLEC12, CSF1R, CSF2RA, CSF3R, CXCR2, CXCR3, CXCR4, DAG1, DPP4, EGFR, EPHA3, EPHA4, EPHB2, EPHB3, EPHB4, EPHB6, EPOR, F11R, FAS, FCER2, FFAR2, FGFR1, FLT1, FLT3, FLT4, FPR1, FPR2, FPR3, FZD1, FZD3, FZD4, FZD5, FZD6, GPRC5B, HAVCR2, HLA-C, HLA-DPA1, HLA-DPB1, HLA-DRB1, HRH1, ICAM1, ICOS, IDE, IGF1R, IL15RA, KDR, KIR2DL3, KIR3DL1, KIR3DL2, KIT, KLRC1, KLRC2, KLRK1, LAMP1, LGR4, LGR6, LIFR, LILRB1, LILRB2, LRP1, LRP5, LRP6, LTBR, MERTK, MET, MRC1, MRC2, NCR3, NECTIN1, NECTIN2, NGFR, NOTCH1, NOTCH2, NOTCH3, NOTCH4, NRP1, NRP2, NTRK1, NTRK2, NTRK3, OSMR, P2RY6, PDCD1, PDGFRA, PDGFRB, PECAM1, PGRMC2, PILRA, PLAUR, PLXNB2, PLXNC1, PLXND1, PTGER3, PTGER4, PTGIR, PTH1R, PTPRK, PTPRS, PVR, RIPK1, ROR1, SELPLG, SEMA4C, SEMA4D, SIRPA, SLAMF1, SLC1A5, SLC7A1, SORL1, SORT1, TEK, TFRC, TGFBR3, TNFRSF10A, TNFRSF10B, TNFRSF10D, TNFRSF12A, TNFRSF13B, TNFRSF13C, TNFRSF14, TNFRSF1A, TNFRSF1B, TNFRSF25, TNFRSF4, TNFRSF8, TNFRSF9, TNFSF11, VSIR, XCR1

Column: NIHMS1686442-supplement-Supplementary_Tables.xlsx-IPA_UR_LeanvsObese-Unnamed_2
Caption: if they had no history of cardiovascular or liver disease, diabetes, or immunological disorder. (**Supplementary Table 1**)
Genes (281): AGT, AIMP1, ANGPT2, APBB1, ARNT, ARNT2, ATF2, ATF4, BACH2, BCL11B, BCL3, BDNF, BMP15, BMP2, BMP4, BMP6, BRCA1, BRD7, BTC, C1QBP, C5, CARM1, CBFB, CCL2, CCL5, CD40LG, CEBPA, CEBPB, CEBPD, CIITA, CREB1, CREM, CSF1, CSF2, CSF3, CTF1, CTNNB1, CUX1, CXCL1, CXCL12, CXCL2, CXCL3, CXCL8, CYLD, DACH1, DDIT3, EBF1, EBI3, ECSIT, EDN1, EGF, EGR1, EGR2, EHMT1, ELF3, ELF4, ELK1, ELL2, EOMES, EP300, EPAS1, EPO, ERG, ETS1, ETS2, FGF1, FGF10, FGF2, FGF4, FGF7, FLI1, FLT3LG, FOS, FOSL1, FOXA1, FOXA2, FOXL2, FOXM1, FOXO1, FOXO3, FOXO4, FOXP1, GATA1, GATA2, GATA3, GDF2, GFI1, GH1, GLI1, GLI2, GLI3, GRP, H2AX, HBEGF, HDAC4, HDAC5, HES1, HGF, HIF1A, HMGA1, HMGB1, HOXA10, HOXA5, ID1, ID2, IFI16, IFNA2, IFNA4, IFNB1, IFNE, IFNG, IFNL1, IGF1, IKZF1, IKZF2, IL10, IL12A, IL12B, IL13, IL15, IL17A, IL17C, IL17F, IL18, IL19, IL1A, IL1B, IL2, IL21, IL22, IL23A, IL26, IL27, IL3, IL32, IL33, IL36A, IL36B, IL36G, IL4, IL5, IL6, IL7, INHBA, IRF1, IRF3, IRF5, IRF6, IRF7, IRF8, JAG1, JAG2, JUN, JUNB, KAT2B, KAT5, KCNIP3, KDM3A, KITLG, KLF15, KLF3, KLF4, KLF5, KLF6, LDB1, LEP, LIF, LMO2, LTA, MAFB, MAX, MBD2, MEF2C, MEF2D, MIF, MITF, MLXIPL, MNT, MRTFA, MRTFB, MSTN, MTPN, MYC, MYCL, MYCN, NANOG, NCOA2, NCOA3, NFAT5, NFATC1, NFATC2, NFE2L2, NFKB1, NFKB2, NFKBIA, NFKBIZ, NFYA, NGF, NLRC5, NOSTRIN, NOTCH1, NOTCH4, NRG1, NUPR1, OSM, PAX7, PDGFB, PDX1, PF4, PGF, PITX2, POU2F2, POU5F1, PPARGC1A, PPARGC1B, PPRC1, PRDM5, PRL, RB1, RBPJ, REL, RELA, RELB, RUNX1, RUNX2, SIN3A, SMAD1, SMAD3, SMAD4, SMARCA4, SMARCA5, SMARCB1, SOX11, SOX4, SP1, SP3, SPI1, SPIB, SPP1, SREBF1, SREBF2, SRF, SS18, STAT1, STAT2, STAT3, STAT4, STAT5A, STAT6, TCF4, TCF7L2, TEAD2, TFE3, TFEB, TGFA, TGFB1, TGFB2, TGFB3, TGIF1, TNF, TNFSF10, TNFSF11, TNFSF12, TNFSF13, TNFSF13B, TNFSF14, TNFSF15, TP53, TP63, TSC22D3, TWIST1, VDR, VEGFA, WNT3A, XBP1, YAP1, YBX1, YY1, ZBTB16, ZBTB17, ZBTB7B
